Paper: PMC11490492
Source: Rummagene, which extracts columns of genes from supplementary tables. Genes are given as human symbols even where the study used another organism, and not in the table's order.

Column: 41467_2024_53262_MOESM1_ESM.pdf-1-C1; 41467_2024_53262_MOESM4_ESM.xlsx-Fig_S2A_heatmap-Cluster
Genes (6): C4A, C3, C2, C5, C7, C6

Column: 41467_2024_53262_MOESM1_ESM.pdf-2-C1; 41467_2024_53262_MOESM4_ESM.xlsx-Fig_S4A-clusters; 41467_2024_53262_MOESM4_ESM.xlsx-Fig_S7B_heatmap-Cluster
Genes (8): C9, C4A, C6, C7, C3, C5, C12orf57, C2

Column: 41467_2024_53262_MOESM1_ESM.pdf-9-Antigen
Genes (16): CXCR4, PTPRC, IL7R, CD28, CXCR5, CD69, ENTPD1, CCR7, TOX, CXCR3, CTLA4, CX3CR1, CD8A, CD4, CD27, CCR6

Column: 41467_2024_53262_MOESM4_ESM.xlsx-Fig_S3B_heatmap-Cluster
Genes (7): C2, C6, C4A, C3, C5, C9, C7
